Paper: PMC5517040 (part 9 of 40)
Gene lists read by software from the paper's tables and supplementary files (Rummagene). Names were converted to human gene symbols, whatever the organism studied; row order is not kept.

Column: pcbi.1005633.s010.xlsx-Table_S8-Unnamed_28
Caption: stage IIIB LUAD in TCGA (Table 1), with 10 sDNBs identified by our method (**S8 Table**)  The genes of sDNB of every sample in stage IIIB for LUAD.(XLSX)  Click here for additional data file
Genes (10): SRPK3, GRAMD1B, HOXB13, PLPP4, HOXD3, ABCA4, CYP2C19, TAF6, MAJIN, KDELR2

Column: pcbi.1005633.s010.xlsx-Table_S8-Unnamed_29
Caption: stage IIIB LUAD in TCGA (Table 1), with 10 sDNBs identified by our method (**S8 Table**)  The genes of sDNB of every sample in stage IIIB for LUAD.(XLSX)  Click here for additional data file
Genes (10): NKX2-3, TSPYL5, NUP93, MESD, HAP1, ASPH, UGCG, TAF12, PCDHGB4, ZNF7

Column: pcbi.1005633.s010.xlsx-Table_S8-Unnamed_30
Caption: stage IIIB LUAD in TCGA (Table 1), with 10 sDNBs identified by our method (**S8 Table**)  The genes of sDNB of every sample in stage IIIB for LUAD.(XLSX)  Click here for additional data file
Genes (8): TAS2R5, TRIM31, ENTREP3, C20orf204, CASKIN1, CSMD3, FLG, DCBLD2

Column: pcbi.1005633.s010.xlsx-Table_S8-Unnamed_31
Caption: stage IIIB LUAD in TCGA (Table 1), with 10 sDNBs identified by our method (**S8 Table**)  The genes of sDNB of every sample in stage IIIB for LUAD.(XLSX)  Click here for additional data file
Genes (10): GJB6, FBN2, DTX3L, ZNF280C, TBX15, THPO, FA2H, PITX1, CTCFL, CLDN12

Column: pcbi.1005633.s010.xlsx-Table_S8-Unnamed_32
Caption: stage IIIB LUAD in TCGA (Table 1), with 10 sDNBs identified by our method (**S8 Table**)  The genes of sDNB of every sample in stage IIIB for LUAD.(XLSX)  Click here for additional data file
Genes (9): NDP, DARS1, STMN1, KLK12, RGS20, NRDC, MAPK8IP2, PADI3, FBXO25

Column: pcbi.1005633.s010.xlsx-Table_S8-Unnamed_33
Caption: stage IIIB LUAD in TCGA (Table 1), with 10 sDNBs identified by our method (**S8 Table**)  The genes of sDNB of every sample in stage IIIB for LUAD.(XLSX)  Click here for additional data file
Genes (10): PNPLA5, C11orf86, PDX1, GTPBP4, ZDHHC9, SIX6, CDA, CLINT1, PIGX, CEMIP

Column: pcbi.1005633.s010.xlsx-Table_S8-Unnamed_34
Caption: stage IIIB LUAD in TCGA (Table 1), with 10 sDNBs identified by our method (**S8 Table**)  The genes of sDNB of every sample in stage IIIB for LUAD.(XLSX)  Click here for additional data file
Genes (10): C1orf56, CIP2A, CSDE1, ASCL2, ACSL6, RBM8A, IQGAP3, ASB5, CCL20, ADAMTS6

Column: pcbi.1005633.s010.xlsx-Table_S8-Unnamed_35
Caption: stage IIIB LUAD in TCGA (Table 1), with 10 sDNBs identified by our method (**S8 Table**)  The genes of sDNB of every sample in stage IIIB for LUAD.(XLSX)  Click here for additional data file
Genes (9): EFNA2, CUX2, URB2, ASCL1, SPRR1B, PA2G4, GNGT1, ADGRB1, PTGES

Column: pcbi.1005633.s010.xlsx-Table_S8-Unnamed_36
Caption: stage IIIB LUAD in TCGA (Table 1), with 10 sDNBs identified by our method (**S8 Table**)  The genes of sDNB of every sample in stage IIIB for LUAD.(XLSX)  Click here for additional data file
Genes (9): INHA, LARGE2, ADGRB1, CCN6, ARSH, HOXD11, TBL1Y, ITPKA, USP18

Column: pcbi.1005633.s010.xlsx-Table_S8-Unnamed_37
Caption: stage IIIB LUAD in TCGA (Table 1), with 10 sDNBs identified by our method (**S8 Table**)  The genes of sDNB of every sample in stage IIIB for LUAD.(XLSX)  Click here for additional data file
Genes (10): ARSL, TRIM15, VTI1A, SPATS2, CLDN3, DFFA, SATB2, SRPK1, STRIP2, UGT8

Column: pcbi.1005633.s010.xlsx-Table_S8-Unnamed_38
Caption: stage IIIB LUAD in TCGA (Table 1), with 10 sDNBs identified by our method (**S8 Table**)  The genes of sDNB of every sample in stage IIIB for LUAD.(XLSX)  Click here for additional data file
Genes (9): RNF157, SPATS2L, SPINK1, EPS8L3, OCIAD2, TNNT1, SPINK4, EGF, PFDN6

Column: pcbi.1005633.s010.xlsx-Table_S8-Unnamed_39
Caption: stage IIIB LUAD in TCGA (Table 1), with 10 sDNBs identified by our method (**S8 Table**)  The genes of sDNB of every sample in stage IIIB for LUAD.(XLSX)  Click here for additional data file
Genes (10): CCDC150, KRT78, CARMIL3, SLC30A10, AKR7L, RASAL1, ARHGEF39, ENO3, KRT16, NT5E

Column: pcbi.1005633.s010.xlsx-Table_S8-Unnamed_40
Caption: stage IIIB LUAD in TCGA (Table 1), with 10 sDNBs identified by our method (**S8 Table**)  The genes of sDNB of every sample in stage IIIB for LUAD.(XLSX)  Click here for additional data file
Genes (7): BCAN, CMBL, CPNE7, SLCO1B3, GAREM1, MAGEA12, RAB25

Column: pcbi.1005633.s010.xlsx-Table_S8-Unnamed_41
Caption: stage IIIB LUAD in TCGA (Table 1), with 10 sDNBs identified by our method (**S8 Table**)  The genes of sDNB of every sample in stage IIIB for LUAD.(XLSX)  Click here for additional data file
Genes (9): CD109, OBP2A, CHRNA5, PLOD2, DESI1, ARSH, SLC20A2, BRCC3, APCDD1L

Column: pcbi.1005633.s010.xlsx-Table_S8-Unnamed_42
Caption: stage IIIB LUAD in TCGA (Table 1), with 10 sDNBs identified by our method (**S8 Table**)  The genes of sDNB of every sample in stage IIIB for LUAD.(XLSX)  Click here for additional data file
Genes (10): STUM, ABCA4, TRIM46, GAPDH, SELENOI, TLX1, SRPK1, INTS8, PON2, NT5E

Column: pcbi.1005633.s010.xlsx-Table_S8-Unnamed_43
Caption: stage IIIB LUAD in TCGA (Table 1), with 10 sDNBs identified by our method (**S8 Table**)  The genes of sDNB of every sample in stage IIIB for LUAD.(XLSX)  Click here for additional data file
Genes (10): GPR137C, WFDC10B, GALNT7, INTS7, ANKRD34A, XAGE1B, GAL, ZNF804A, MUC21, LRRC31

Column: pcbi.1005633.s010.xlsx-Table_S8-Unnamed_44
Caption: stage IIIB LUAD in TCGA (Table 1), with 10 sDNBs identified by our method (**S8 Table**)  The genes of sDNB of every sample in stage IIIB for LUAD.(XLSX)  Click here for additional data file
Genes (10): NKAIN4, NDRG1, PPFIA4, ANXA10, COL27A1, GRIN1, KIR2DL4, INHA, ATAD3B, CNFN

Column: pcbi.1005633.s010.xlsx-Table_S8-Unnamed_45
Caption: stage IIIB LUAD in TCGA (Table 1), with 10 sDNBs identified by our method (**S8 Table**)  The genes of sDNB of every sample in stage IIIB for LUAD.(XLSX)  Click here for additional data file
Genes (10): CGREF1, CHAT, UBXN2B, PLEKHH1, GDAP2, TRIM46, EGLN3, SACK1A, MYBL1, KPRP

Column: pcbi.1005633.s010.xlsx-Table_S8-Unnamed_46
Caption: stage IIIB LUAD in TCGA (Table 1), with 10 sDNBs identified by our method (**S8 Table**)  The genes of sDNB of every sample in stage IIIB for LUAD.(XLSX)  Click here for additional data file
Genes (9): CBY2, UCK2, LBR, GALNT11, EGLN3, FKBP4, GPR137C, ITPKA, PRDM12

Column: pcbi.1005633.s010.xlsx-Table_S8-Unnamed_47
Caption: stage IIIB LUAD in TCGA (Table 1), with 10 sDNBs identified by our method (**S8 Table**)  The genes of sDNB of every sample in stage IIIB for LUAD.(XLSX)  Click here for additional data file
Genes (10): IL1RAPL2, GNAS, CKAP4, LRIF1, CBR3, PLPP4, GALNT3, CGREF1, ADAM12, GREB1L

Column: pcbi.1005633.s010.xlsx-Table_S8-Unnamed_48
Caption: stage IIIB LUAD in TCGA (Table 1), with 10 sDNBs identified by our method (**S8 Table**)  The genes of sDNB of every sample in stage IIIB for LUAD.(XLSX)  Click here for additional data file
Genes (10): COXFA4L2, GABRG2, ATP1B1, NECAB2, PCSK6, LCT, MEX3A, LPO, VSIG1, HYCC1

Column: pcbi.1005633.s010.xlsx-Table_S8-Unnamed_49
Caption: stage IIIB LUAD in TCGA (Table 1), with 10 sDNBs identified by our method (**S8 Table**)  The genes of sDNB of every sample in stage IIIB for LUAD.(XLSX)  Click here for additional data file
Genes (9): PLOD2, HOXB9, XRCC2, PYCR1, FKBP14, PANX2, CDKL2, KRT6B, ANGPTL3

Column: pcbi.1005633.s010.xlsx-Table_S8-Unnamed_50
Caption: stage IIIB LUAD in TCGA (Table 1), with 10 sDNBs identified by our method (**S8 Table**)  The genes of sDNB of every sample in stage IIIB for LUAD.(XLSX)  Click here for additional data file
Genes (7): OPN3, GPT, SLC25A10, WFDC10B, FAP, S100P, WDR3

Column: pcbi.1005633.s010.xlsx-Table_S8-Unnamed_51
Caption: stage IIIB LUAD in TCGA (Table 1), with 10 sDNBs identified by our method (**S8 Table**)  The genes of sDNB of every sample in stage IIIB for LUAD.(XLSX)  Click here for additional data file
Genes (9): XPOT, PRG2, CCDC150, ABCA12, GMPS, BRSK2, COL27A1, MAPK4, HS3ST3A1

Column: pcbi.1005633.s010.xlsx-Table_S8-Unnamed_52
Caption: stage IIIB LUAD in TCGA (Table 1), with 10 sDNBs identified by our method (**S8 Table**)  The genes of sDNB of every sample in stage IIIB for LUAD.(XLSX)  Click here for additional data file
Genes (9): OGFOD1, SYT2, COQ8A, WDR72, RAD23B, ZMAT4, SLC39A10, PRLR, ZPLD1

Column: pcbi.1005633.s010.xlsx-Table_S8-Unnamed_53
Caption: stage IIIB LUAD in TCGA (Table 1), with 10 sDNBs identified by our method (**S8 Table**)  The genes of sDNB of every sample in stage IIIB for LUAD.(XLSX)  Click here for additional data file
Genes (9): CBY2, BRSK1, MAGEA6, ECEL1, HCN3, DEPDC1, GALNTL6, C1QL2, CCDC169

Column: pcbi.1005633.s010.xlsx-Table_S8-Unnamed_54
Caption: stage IIIB LUAD in TCGA (Table 1), with 10 sDNBs identified by our method (**S8 Table**)  The genes of sDNB of every sample in stage IIIB for LUAD.(XLSX)  Click here for additional data file
Genes (9): DKK1, PLA2G10, TLCD3B, GAPDHS, SOHLH1, NOAZFP, NOL10, OR10G2, NUP210L

Column: pcbi.1005633.s010.xlsx-Table_S8-Unnamed_55
Caption: stage IIIB LUAD in TCGA (Table 1), with 10 sDNBs identified by our method (**S8 Table**)  The genes of sDNB of every sample in stage IIIB for LUAD.(XLSX)  Click here for additional data file
Genes (9): AGMO, ALPI, POLR3C, IL36R, CPLX2, NEK2, QPRT, ZDHHC9, WBP11

Column: pcbi.1005633.s010.xlsx-Table_S8-Unnamed_56
Caption: stage IIIB LUAD in TCGA (Table 1), with 10 sDNBs identified by our method (**S8 Table**)  The genes of sDNB of every sample in stage IIIB for LUAD.(XLSX)  Click here for additional data file
Genes (10): SLC6A17, SYT13, CT83, DARS2, DNAJC2, PPP1R14B, PUS7, PGM3, KHDC4, PPFIA4

Column: pcbi.1005633.s010.xlsx-Table_S8-Unnamed_57
Caption: stage IIIB LUAD in TCGA (Table 1), with 10 sDNBs identified by our method (**S8 Table**)  The genes of sDNB of every sample in stage IIIB for LUAD.(XLSX)  Click here for additional data file
Genes (8): TAF1D, CTF1, GORASP2, USP14, LCN1, DMRT3, VSX1, RUNX2

Column: pcbi.1005633.s010.xlsx-Table_S8-Unnamed_58
Caption: stage IIIB LUAD in TCGA (Table 1), with 10 sDNBs identified by our method (**S8 Table**)  The genes of sDNB of every sample in stage IIIB for LUAD.(XLSX)  Click here for additional data file
Genes (10): C2orf72, PTGES, ANKRD34A, SYT7, HGFAC, CNGA3, DDN, SHF, CCT6A, DAZ1

Column: pcbi.1005633.s010.xlsx-Table_S8-Unnamed_59
Caption: stage IIIB LUAD in TCGA (Table 1), with 10 sDNBs identified by our method (**S8 Table**)  The genes of sDNB of every sample in stage IIIB for LUAD.(XLSX)  Click here for additional data file
Genes (9): GCM1, HTR7, NUP50, FGF5, SLC50A1, YWHAZ, ASNS, APBA2, NKRF

Column: pcbi.1005633.s010.xlsx-Table_S8-Unnamed_60
Caption: stage IIIB LUAD in TCGA (Table 1), with 10 sDNBs identified by our method (**S8 Table**)  The genes of sDNB of every sample in stage IIIB for LUAD.(XLSX)  Click here for additional data file
Genes (9): KCNQ5, SEMA4B, HAVCR1, STX1A, ANKRD9, NSD2, TRPM8, SPATA31H1, GPHRA

Column: pcbi.1005633.s010.xlsx-Table_S8-Unnamed_61
Caption: stage IIIB LUAD in TCGA (Table 1), with 10 sDNBs identified by our method (**S8 Table**)  The genes of sDNB of every sample in stage IIIB for LUAD.(XLSX)  Click here for additional data file
Genes (8): ADGRV1, MTCL1, AADACL3, TMEM106C, PITX2, RAB26, DDIT4L, EFNA3

Column: pcbi.1005633.s010.xlsx-Table_S8-Unnamed_62
Caption: stage IIIB LUAD in TCGA (Table 1), with 10 sDNBs identified by our method (**S8 Table**)  The genes of sDNB of every sample in stage IIIB for LUAD.(XLSX)  Click here for additional data file
Genes (8): ARPC1A, CARD14, HES6, NSUN2, PITX2, GJB6, GJB1, PLEKHF1

Column: pcbi.1005633.s010.xlsx-Table_S8-Unnamed_63
Caption: stage IIIB LUAD in TCGA (Table 1), with 10 sDNBs identified by our method (**S8 Table**)  The genes of sDNB of every sample in stage IIIB for LUAD.(XLSX)  Click here for additional data file
Genes (10): ETV4, MKRN3, B3GNT4, SCIN, RGS17, RHCG, MAPK8IP2, AFP, NDC80, OSMR

Column: pcbi.1005633.s010.xlsx-Table_S8-Unnamed_64
Caption: stage IIIB LUAD in TCGA (Table 1), with 10 sDNBs identified by our method (**S8 Table**)  The genes of sDNB of every sample in stage IIIB for LUAD.(XLSX)  Click here for additional data file
Genes (8): SOX11, SAA1, C11orf86, PAEP, IL36RN, PKP3, GUCA1A, DDIT4L

Column: pcbi.1005633.s010.xlsx-Table_S8-Unnamed_65
Caption: stage IIIB LUAD in TCGA (Table 1), with 10 sDNBs identified by our method (**S8 Table**)  The genes of sDNB of every sample in stage IIIB for LUAD.(XLSX)  Click here for additional data file
Genes (10): SLC10A2, MYL2, SLC6A11, YBX2, PLEK2, GLRA3, UTP14A, MSTO1, GCNT3, SMPDL3B

Column: pcbi.1005633.s010.xlsx-Table_S8-Unnamed_66
Caption: stage IIIB LUAD in TCGA (Table 1), with 10 sDNBs identified by our method (**S8 Table**)  The genes of sDNB of every sample in stage IIIB for LUAD.(XLSX)  Click here for additional data file
Genes (8): MCTS1, ITGA2, C11orf24, MMP14, AKAP12, HHIPL2, HOXA11, BHMT2

Column: pcbi.1005633.s010.xlsx-Table_S8-Unnamed_67
Caption: stage IIIB LUAD in TCGA (Table 1), with 10 sDNBs identified by our method (**S8 Table**)  The genes of sDNB of every sample in stage IIIB for LUAD.(XLSX)  Click here for additional data file
Genes (10): RSL1D1, RBM8A, FKBP4, SPTB, NANOS1, HNRNPL, CHMP4C, PRKAA1, ATP2A1, PTGES

Column: pcbi.1005633.s010.xlsx-Table_S8-Unnamed_68
Caption: stage IIIB LUAD in TCGA (Table 1), with 10 sDNBs identified by our method (**S8 Table**)  The genes of sDNB of every sample in stage IIIB for LUAD.(XLSX)  Click here for additional data file
Genes (8): UBE2E3, RGS17, C5orf46, GREB1L, PRDM12, PLEKHG5, ERO1A, ZSCAN16

Column: pcbi.1005633.s010.xlsx-Table_S8-Unnamed_69
Caption: stage IIIB LUAD in TCGA (Table 1), with 10 sDNBs identified by our method (**S8 Table**)  The genes of sDNB of every sample in stage IIIB for LUAD.(XLSX)  Click here for additional data file
Genes (9): HAVCR1, FKBP4, PFKP, TLCD1, TMEM145, PYCR1, ACHE, PCP4, HSF2BP

Column: pcbi.1005633.s010.xlsx-Table_S8-Unnamed_70
Caption: stage IIIB LUAD in TCGA (Table 1), with 10 sDNBs identified by our method (**S8 Table**)  The genes of sDNB of every sample in stage IIIB for LUAD.(XLSX)  Click here for additional data file
Genes (8): AKR1C1, OSMR, ANO3, GNGT1, MLEC, PDX1, FUT8, ATP10B

Column: pcbi.1005633.s010.xlsx-Table_S8-Unnamed_71
Caption: stage IIIB LUAD in TCGA (Table 1), with 10 sDNBs identified by our method (**S8 Table**)  The genes of sDNB of every sample in stage IIIB for LUAD.(XLSX)  Click here for additional data file
Genes (10): MRPS17, PMAIP1, TDRD10, COPG1, BRDT, BPIFA1, AGFG2, LIG3, DVL1, DNA2

Column: pcbi.1005633.s010.xlsx-Table_S8-Unnamed_72
Caption: stage IIIB LUAD in TCGA (Table 1), with 10 sDNBs identified by our method (**S8 Table**)  The genes of sDNB of every sample in stage IIIB for LUAD.(XLSX)  Click here for additional data file
Genes (9): MTSS1, RBFOX1, PITX2, CENPA, CCDC185, SRD5A3, SPINK1, GAL, ERO1B

Column: pcbi.1005633.s010.xlsx-Table_S8-Unnamed_73
Caption: stage IIIB LUAD in TCGA (Table 1), with 10 sDNBs identified by our method (**S8 Table**)  The genes of sDNB of every sample in stage IIIB for LUAD.(XLSX)  Click here for additional data file
Genes (10): CEACAM5, PRKCZ, DCBLD2, PAK3, EGLN3, RAD21L1, SLC39A4, MCM7, GPHN, C4BPB

Column: pcbi.1005633.s010.xlsx-Table_S8-Unnamed_74
Caption: stage IIIB LUAD in TCGA (Table 1), with 10 sDNBs identified by our method (**S8 Table**)  The genes of sDNB of every sample in stage IIIB for LUAD.(XLSX)  Click here for additional data file
Genes (10): PRDM12, GPD2, PITX1, LHFPL5, BYSL, FIRRM, SYNDIG1, CCDC150, HPDL, CNGB3

Column: pcbi.1005633.s010.xlsx-Table_S8-Unnamed_75
Caption: stage IIIB LUAD in TCGA (Table 1), with 10 sDNBs identified by our method (**S8 Table**)  The genes of sDNB of every sample in stage IIIB for LUAD.(XLSX)  Click here for additional data file
Genes (10): MAB21L3, XDH, WNT3, CYP27B1, RIOK1, EEF1A2, KISS1R, FURIN, COX6C, ARID3C

Column: pcbi.1005633.s010.xlsx-Table_S8-Unnamed_76
Caption: stage IIIB LUAD in TCGA (Table 1), with 10 sDNBs identified by our method (**S8 Table**)  The genes of sDNB of every sample in stage IIIB for LUAD.(XLSX)  Click here for additional data file
Genes (9): GUCA1A, LCN2, SLC39A14, UBQLN4, CHD7, GALNT2, C11orf86, ABHD1, TNNT1

Column: pcbi.1005633.s010.xlsx-Table_S8-Unnamed_77
Caption: stage IIIB LUAD in TCGA (Table 1), with 10 sDNBs identified by our method (**S8 Table**)  The genes of sDNB of every sample in stage IIIB for LUAD.(XLSX)  Click here for additional data file
Genes (10): FHL3, LAD1, GPR39, HTR3A, TNFRSF11A, IWS1, VIL1, SLC39A11, CAPN12, PHF6

Column: pcbi.1005633.s010.xlsx-Table_S8-Unnamed_78
Caption: stage IIIB LUAD in TCGA (Table 1), with 10 sDNBs identified by our method (**S8 Table**)  The genes of sDNB of every sample in stage IIIB for LUAD.(XLSX)  Click here for additional data file
Genes (10): KRT14, BAIAP2L2, TMED4, KRT86, CAPRIN1, OPN3, DDN, POP1, STUM, HOXC11

Column: pcbi.1005633.s010.xlsx-Table_S8-Unnamed_79
Caption: stage IIIB LUAD in TCGA (Table 1), with 10 sDNBs identified by our method (**S8 Table**)  The genes of sDNB of every sample in stage IIIB for LUAD.(XLSX)  Click here for additional data file
Genes (10): HTR7, CKM, SCNN1A, PARN, NADK2, HCN2, ANKRD30BL, TEX11, GBX2, ETV4

Column: pcbi.1005633.s010.xlsx-Table_S8-Unnamed_80
Caption: stage IIIB LUAD in TCGA (Table 1), with 10 sDNBs identified by our method (**S8 Table**)  The genes of sDNB of every sample in stage IIIB for LUAD.(XLSX)  Click here for additional data file
Genes (10): UNC5CL, KCNJ12, MMP1, C2orf68, GFPT1, RCN3, TMEM135, TDRKH, TNFRSF6B, H2AC18

Column: pcbi.1005633.s010.xlsx-Table_S8-Unnamed_81
Caption: stage IIIB LUAD in TCGA (Table 1), with 10 sDNBs identified by our method (**S8 Table**)  The genes of sDNB of every sample in stage IIIB for LUAD.(XLSX)  Click here for additional data file
Genes (9): TGFA, TMEM150C, SLC16A9, FAM180A, SACK1H, RDH10, TDRKH, SNTA1, MLLT11

Column: pcbi.1005633.s010.xlsx-Table_S8-Unnamed_82
Caption: stage IIIB LUAD in TCGA (Table 1), with 10 sDNBs identified by our method (**S8 Table**)  The genes of sDNB of every sample in stage IIIB for LUAD.(XLSX)  Click here for additional data file
Genes (10): PLEK2, FAM133A, TRIM9, DNAH14, HOXA3, FOXI1, RNF157, SNX32, SPTSSB, SLC16A9

Column: pcbi.1005633.s010.xlsx-Table_S8-Unnamed_83
Caption: stage IIIB LUAD in TCGA (Table 1), with 10 sDNBs identified by our method (**S8 Table**)  The genes of sDNB of every sample in stage IIIB for LUAD.(XLSX)  Click here for additional data file
Genes (10): GTF2IRD1, KLK8, TUBA4A, FOXI3, LAPTM4B, UBE2QL1, UNC13A, H2BC5, GPR35, KRTCAP3

Column: pcbi.1005633.s010.xlsx-Table_S8-Unnamed_84
Caption: stage IIIB LUAD in TCGA (Table 1), with 10 sDNBs identified by our method (**S8 Table**)  The genes of sDNB of every sample in stage IIIB for LUAD.(XLSX)  Click here for additional data file
Genes (9): ACSL5, MMP10, PTER, P4HA1, CHST15, ADAM32, C11orf86, SRMS, TBXT

Column: pcbi.1005633.s010.xlsx-Table_S8-Unnamed_85
Caption: stage IIIB LUAD in TCGA (Table 1), with 10 sDNBs identified by our method (**S8 Table**)  The genes of sDNB of every sample in stage IIIB for LUAD.(XLSX)  Click here for additional data file
Genes (7): CXXC1, KDELR3, PRAME, SLC5A1, GNAS, TLX1, IL23A

Column: pcbi.1005633.s010.xlsx-Table_S8-Unnamed_86
Caption: stage IIIB LUAD in TCGA (Table 1), with 10 sDNBs identified by our method (**S8 Table**)  The genes of sDNB of every sample in stage IIIB for LUAD.(XLSX)  Click here for additional data file
Genes (10): HAUS6, IL20RB, LDHB, ATP1B1, MUC21, UTP14A, GPHRA, LCE5A, PCDHGA4, ZYG11A

Column: pcbi.1005633.s010.xlsx-Table_S8-Unnamed_87
Caption: stage IIIB LUAD in TCGA (Table 1), with 10 sDNBs identified by our method (**S8 Table**)  The genes of sDNB of every sample in stage IIIB for LUAD.(XLSX)  Click here for additional data file
Genes (10): ZW10, AVEN, HYAL3, ECT2, IARS2, SLC33A2, CHRNA5, PIK3C2G, NDRG1, LRFN2

Column: pcbi.1005633.s010.xlsx-Table_S8-Unnamed_88
Caption: stage IIIB LUAD in TCGA (Table 1), with 10 sDNBs identified by our method (**S8 Table**)  The genes of sDNB of every sample in stage IIIB for LUAD.(XLSX)  Click here for additional data file
Genes (10): ANGPTL4, SGK2, CLEC18C, NKAIN1, CDHR5, XPR1, FBXO24, BEND6, DMGDH, UBE2S

Column: pcbi.1005633.s010.xlsx-Table_S8-Unnamed_89
Caption: stage IIIB LUAD in TCGA (Table 1), with 10 sDNBs identified by our method (**S8 Table**)  The genes of sDNB of every sample in stage IIIB for LUAD.(XLSX)  Click here for additional data file
Genes (9): SYCE1, PLEKHA8, TARS1, CA14, SMARCA1, BARX1, SLC7A10, ANLN, CD177

Column: pcbi.1005633.s010.xlsx-Table_S8-Unnamed_90
Caption: stage IIIB LUAD in TCGA (Table 1), with 10 sDNBs identified by our method (**S8 Table**)  The genes of sDNB of every sample in stage IIIB for LUAD.(XLSX)  Click here for additional data file
Genes (10): USP50, CASP10, PGLYRP3, LRP8, PANX2, CBARP, PITX3, CYP24A1, AKR7A3, EFNA2

Column: pcbi.1005633.s010.xlsx-Table_S8-Unnamed_91
Caption: stage IIIB LUAD in TCGA (Table 1), with 10 sDNBs identified by our method (**S8 Table**)  The genes of sDNB of every sample in stage IIIB for LUAD.(XLSX)  Click here for additional data file
Genes (7): LHX4, ETV4, MAGEC3, POPDC3, STIP1, DEPDC7, PODXL2

Column: pcbi.1005633.s010.xlsx-Table_S8-Unnamed_92
Caption: stage IIIB LUAD in TCGA (Table 1), with 10 sDNBs identified by our method (**S8 Table**)  The genes of sDNB of every sample in stage IIIB for LUAD.(XLSX)  Click here for additional data file
Genes (10): RASL10B, SLC35F3, NICOL1, SPRR1B, SFTA2, IGF2BP1, PRDM12, USP1, S100A7, DHX15

Column: pcbi.1005633.s010.xlsx-Table_S8-Unnamed_93
Caption: stage IIIB LUAD in TCGA (Table 1), with 10 sDNBs identified by our method (**S8 Table**)  The genes of sDNB of every sample in stage IIIB for LUAD.(XLSX)  Click here for additional data file
Genes (10): HOXC10, PYCR1, RAD23B, SPRR1B, MTBP, DCT, RTL9, MMP17, UTP14A, NR0B1

Column: pcbi.1005633.s010.xlsx-Table_S8-Unnamed_94
Caption: stage IIIB LUAD in TCGA (Table 1), with 10 sDNBs identified by our method (**S8 Table**)  The genes of sDNB of every sample in stage IIIB for LUAD.(XLSX)  Click here for additional data file
Genes (10): PRSS50, SLC16A9, MAMDC4, BCCIP, MEAK7, PYCR1, H2BC15, TOX, SMCO2, NCAPG2

Column: pcbi.1005633.s010.xlsx-Table_S8-Unnamed_95
Caption: stage IIIB LUAD in TCGA (Table 1), with 10 sDNBs identified by our method (**S8 Table**)  The genes of sDNB of every sample in stage IIIB for LUAD.(XLSX)  Click here for additional data file
Genes (9): TRPM8, PTPRZ1, CT83, ZIC5, KCNQ3, AFMID, RET, HAO1, BPIFA1

Column: pcbi.1005633.s010.xlsx-Table_S8-Unnamed_96
Caption: stage IIIB LUAD in TCGA (Table 1), with 10 sDNBs identified by our method (**S8 Table**)  The genes of sDNB of every sample in stage IIIB for LUAD.(XLSX)  Click here for additional data file
Genes (9): SEMA3A, IL20RB, CDK5R2, TFG, MNX1, PLCB1, SERPINA4, CAPRIN1, INHA

Column: pcbi.1005633.s010.xlsx-Table_S8-Unnamed_97
Caption: stage IIIB LUAD in TCGA (Table 1), with 10 sDNBs identified by our method (**S8 Table**)  The genes of sDNB of every sample in stage IIIB for LUAD.(XLSX)  Click here for additional data file
Genes (10): SLC39A4, FGA, EIF3I, CCNE2, SLC20A2, FBXO45, FAAP24, MYO1E, XAGE1B, ARL9

Column: pcbi.1005633.s010.xlsx-Table_S8-Unnamed_98
Caption: stage IIIB LUAD in TCGA (Table 1), with 10 sDNBs identified by our method (**S8 Table**)  The genes of sDNB of every sample in stage IIIB for LUAD.(XLSX)  Click here for additional data file
Genes (9): RTL8A, GABRG3, UBE2C, ONECUT2, PIGV, SOX14, DDC, ADAMTSL5, COG5

Column: pcbi.1005633.s010.xlsx-Table_S8-Unnamed_99
Caption: stage IIIB LUAD in TCGA (Table 1), with 10 sDNBs identified by our method (**S8 Table**)  The genes of sDNB of every sample in stage IIIB for LUAD.(XLSX)  Click here for additional data file
Genes (9): XPOT, JPH3, UBE3C, NUP210L, NEK2, MYO19, IL1RAPL2, FAM8A1, BNIP3

Column: pcbi.1005633.s010.xlsx-Table_S8-Unnamed_100
Caption: stage IIIB LUAD in TCGA (Table 1), with 10 sDNBs identified by our method (**S8 Table**)  The genes of sDNB of every sample in stage IIIB for LUAD.(XLSX)  Click here for additional data file
Genes (10): LY6D, MEIOB, SIX2, HOXA11, HTR3A, TLCD3A, NSUN2, KCNA7, SBSN, IL36RN

Column: pcbi.1005633.s010.xlsx-Table_S8-Unnamed_101
Caption: stage IIIB LUAD in TCGA (Table 1), with 10 sDNBs identified by our method (**S8 Table**)  The genes of sDNB of every sample in stage IIIB for LUAD.(XLSX)  Click here for additional data file
Genes (9): AP2M1, SLC28A2, PDP1, ZNF384, RGS7, GUCA1A, CHMP4C, SERBP1, TAF1A

Column: pcbi.1005633.s010.xlsx-Table_S8-Unnamed_102
Caption: stage IIIB LUAD in TCGA (Table 1), with 10 sDNBs identified by our method (**S8 Table**)  The genes of sDNB of every sample in stage IIIB for LUAD.(XLSX)  Click here for additional data file
Genes (9): FXYD4, PERM1, NTSR1, RGS17, FLRT1, RNF43, LINGO2, KLRC2, HNRNPK

Column: pcbi.1005633.s010.xlsx-Table_S8-Unnamed_103
Caption: stage IIIB LUAD in TCGA (Table 1), with 10 sDNBs identified by our method (**S8 Table**)  The genes of sDNB of every sample in stage IIIB for LUAD.(XLSX)  Click here for additional data file
Genes (9): NOP2, CDA, ADPRHL1, XPO5, BMP8A, HOXB8, VIL1, EYS, TBL2

Column: pcbi.1005633.s010.xlsx-Table_S8-Unnamed_104
Caption: stage IIIB LUAD in TCGA (Table 1), with 10 sDNBs identified by our method (**S8 Table**)  The genes of sDNB of every sample in stage IIIB for LUAD.(XLSX)  Click here for additional data file
Genes (10): GALNT14, TOMM20, ODR4, SLC35G2, ARHGAP11B, AKR1D1, SIPA1L3, ASPNAT, PRC1, CCDC87

Column: pcbi.1005633.s010.xlsx-Table_S8-Unnamed_105
Caption: stage IIIB LUAD in TCGA (Table 1), with 10 sDNBs identified by our method (**S8 Table**)  The genes of sDNB of every sample in stage IIIB for LUAD.(XLSX)  Click here for additional data file
Genes (8): CMC4, KDELR1, OR51E1, MESP1, AGMO, SLC67A2, ACHE, ADM

Column: pcbi.1005633.s010.xlsx-Table_S8-Unnamed_106
Caption: stage IIIB LUAD in TCGA (Table 1), with 10 sDNBs identified by our method (**S8 Table**)  The genes of sDNB of every sample in stage IIIB for LUAD.(XLSX)  Click here for additional data file
Genes (10): QPCT, SPMIP8, SGO2, HTR4, HHIPL2, MANF, C20orf141, GOT2, MDGA2, PGC

Column: pcbi.1005633.s010.xlsx-Table_S8-Unnamed_107
Caption: stage IIIB LUAD in TCGA (Table 1), with 10 sDNBs identified by our method (**S8 Table**)  The genes of sDNB of every sample in stage IIIB for LUAD.(XLSX)  Click here for additional data file
Genes (7): C5orf46, PYROXD2, REG3A, GPR37, ACE2, CTH, HNRNPA3

Column: pcbi.1005633.s010.xlsx-Table_S8-Unnamed_108
Caption: stage IIIB LUAD in TCGA (Table 1), with 10 sDNBs identified by our method (**S8 Table**)  The genes of sDNB of every sample in stage IIIB for LUAD.(XLSX)  Click here for additional data file
Genes (9): ACHE, ACBD3, PIGG, EI24, HOXB3, FKBP4, RTL1, APOL1, ARCN1

Column: pcbi.1005633.s010.xlsx-Table_S8-Unnamed_109
Caption: stage IIIB LUAD in TCGA (Table 1), with 10 sDNBs identified by our method (**S8 Table**)  The genes of sDNB of every sample in stage IIIB for LUAD.(XLSX)  Click here for additional data file
Genes (9): SLCO1B1, LHFPL5, BAIAP2L2, APCDD1L, CDKN3, HOXA1, AVIL, PCSK2, RGS17

Column: pcbi.1005633.s010.xlsx-Table_S8-Unnamed_110
Caption: stage IIIB LUAD in TCGA (Table 1), with 10 sDNBs identified by our method (**S8 Table**)  The genes of sDNB of every sample in stage IIIB for LUAD.(XLSX)  Click here for additional data file
Genes (9): POLQ, FEZF1, SLC2A2, CYP2C9, NOL3, SHISAL1, TRIM52, NPW, SRPK3

Column: pcbi.1005633.s010.xlsx-Table_S8-Unnamed_111
Caption: stage IIIB LUAD in TCGA (Table 1), with 10 sDNBs identified by our method (**S8 Table**)  The genes of sDNB of every sample in stage IIIB for LUAD.(XLSX)  Click here for additional data file
Genes (9): PPM1H, MTARC1, EEF1A2, YBX2, RASSF6, CIP2A, DCBLD2, HES6, VDAC2

Column: pcbi.1005633.s010.xlsx-Table_S8-Unnamed_112
Caption: stage IIIB LUAD in TCGA (Table 1), with 10 sDNBs identified by our method (**S8 Table**)  The genes of sDNB of every sample in stage IIIB for LUAD.(XLSX)  Click here for additional data file
Genes (9): HORMAD2, DSC2, DEFB4A, PRLHR, BHLHA15, SPAG4, MUC5B, PABPC3, PLEK2

Column: pcbi.1005633.s010.xlsx-Table_S8-Unnamed_113
Caption: stage IIIB LUAD in TCGA (Table 1), with 10 sDNBs identified by our method (**S8 Table**)  The genes of sDNB of every sample in stage IIIB for LUAD.(XLSX)  Click here for additional data file
Genes (9): DCBLD2, HDGF, SOX9, EGLN3, FKBP4, ZBTB10, ONECUT2, WDHD1, SLAMF9

Column: pcbi.1005633.s010.xlsx-Table_S8-Unnamed_114
Caption: stage IIIB LUAD in TCGA (Table 1), with 10 sDNBs identified by our method (**S8 Table**)  The genes of sDNB of every sample in stage IIIB for LUAD.(XLSX)  Click here for additional data file
Genes (10): TDRKH, BET1, DUSP4, PCDH7, PPP1R14D, SLC25A37, RAC3, CPS1, DKC1, CRABP2
